Source: Rummagene, which extracts columns of genes from supplementary tables. Genes are given as human symbols even where the study used another organism, and not in the table's order.

Genes (438): ABAT ABHD17C ABRAXAS2 ACAT1 ACOT1 ACOT9 ACSL6 ACTA2 ACTN4 AFG3L2 AGO1 AGRN AGT AK3 ALDH4A1 ALYREF ANK2 ANKH ANLN ANXA1 ANXA3 AP2A1 AP2S1 APEX1 APLP2 APOE APP ARHGAP17 ARHGEF6 ARL8B ARMC8 ARPC3 ARR3 ARRB1 ASL ASRGL1 ATG9B ATP13A4 ATP1A2 ATP1B2 ATP2B1 ATP5F1A ATP5F1B ATP5MF ATP5PB ATP6AP1 ATP6V0A1 ATP6V0D1 ATP6V1A ATP8A1 ATP9A AUH B4GAT1 BCAM BPIFA1 C1QB C4B CACNA2D2 CAMK2B CAPN1 CAPN7 CARNS1 CAVIN1 CCK CDC42EP1 CDSN CEP128 CHCHD3 CHL1 CIRBP CKMT1A CLCN6 CLDN11 CLIC1 CLIC4 CLSTN1 CLTA CLU CMAS CNOT1 CNP COL18A1 COL1A1 COL4A2 COL6A1 COL6A2 COL6A3 CORO1A CORO1B COX4I1 COX5A COX7A2 CPNE6 CRK CRNN CRYAB CS CSK CST3 CTSZ CYB5R2 CYC1 CYP2R1 CYSRT1 DDX17 DDX5 DHX9 DIP2C DLD DLG4 DMXL2 DNAJA2 DNM1 DNPEP DPP6 DUSP14 EBP EFTUD2 EHD2 ELAVL4 EML2 ENDOD1 ENPP6 EPB41L1 EPDR1 ERMN ERO1A ETFB EXOSC2 EZR FARP1 FARSB FBL FERMT2 FLNA FLNB FLNC FTL GART GATM GDAP1L1 GFM1 GIGYF2 GLIPR2 GLS GLUD1 GNG3 GOT2 GPC1 GPD1 GPD2 GPM6A GPR37L1 GPX1 GRN GSN H1-0 H1-10 H1-2 H1-4 H4C1 HAPLN2 HAPLN4 HCN2 HEPACAM HK1 HLA-DRA HNRNPA2B1 HNRNPA3 HNRNPD HNRNPK HNRNPL HNRNPM HNRNPU HP1BP3 HPCAL1 HSDL2 HSPG2 HTRA1 IAH1 ICAM5 IL1RN ILF2 ITGA3 ITGB1 ITGB2 ITIH5 JAM3 KDELR1 KDSR KHSRP LACRT LAMA5 LAMB2 LAMC1 LAMTOR3 LGALS3 LGALS3BP LIMS1 LIPE LMNA LMNB1 LMNB2 LPAR1 LRP1 LY6D MAB21L4 MACROH2A1 MACROH2A2 MAG MAN2B1 MAP2 MAP6 MAPT MATR3 MBLAC2 MBP MCAM MFF MFGE8 MOG MROH1 MSN MT-CO2 MT-ND4 MT-ND5 MTCH1 MTCH2 MTCL3 MVP MYEF2 MYH11 MYL6B MYLK MYO1B MYO1C MYO1D MYO5A N4BP2L1 NAPG NDRG1 NDUFA13 NDUFA2 NDUFA5 NDUFA9 NDUFB4 NDUFB5 NDUFS1 NDUFS3 NDUFS8 NDUFV2 NECAP1 NEFH NEFL NEFM NID1 NID2 NIPSNAP1 NONO NPTN NRGN NRXN1 NRXN3 NTN1 NUCLEOLIN NUMA1 OGA OGDH OPA1 OXCT1 OXR1 PACSIN1 PALM PCSK1N PDCD6 PDHA1 PDHB PDIA6 PFKM PHB2 PHETA1 PHYHIP PI4K2A PI4KA PICK1 PIP4K2A PIR PLEKHB1 PLLP PLP1 PMP2 PMPCB PNP PPP3R1 PPP5C PRKCA PRNP PSAP PSMC4 PTGDS PTGR2 QDPR QKI RAB3D RALA RCC1 RDX RECQL RHOG RHOT1 RNASE1 RO60 RPL13A RPL17 RPL21 RPL22 RPL27 RPL27A RPL28 RPL30 RPL34 RPL35 RPL6 RPL7A RPL8 RPS10 RPS13 RPS14 RPS17 RPS18 RPS23 RPS5 RPS6 RPS8 RPS9 RPSA RRAGA RTRAF S100A6 S100B SAMHD1 SART3 SCAI SCN2A SEPTIN11 SEPTIN3 SEPTIN5 SERPINA3 SERPINE2 SF3B6 SFPQ SHISA4 SHMT2 SIRT2 SLC12A5 SLC17A7 SLC1A2 SLC1A3 SLC25A11 SLC25A12 SLC25A3 SLC25A4 SLC25A5 SLC2A1 SLC3A2 SLC44A1 SLC4A3 SLC9A6 SLURP1 SMOC1 SNAP25 SNAP91 SNRNP70 SOD2 SORBS1 SPINK5 SPOCK1 SPRING1 SRC SRSF1 SRSF3 SRSF6 SRSF7 SRSF9 STMN2 STOML2 STRAP STX12 STX1A STX1B STX7 STX8 STXBP5 SUCLA2 SUCLG1 SUCLG2 SV2A SV2B SYN1 SYN2 SYNGR1 SYNGR3 SYPL1 SYT1 TAGLN TAGLN2 TBC1D5 TFAM TINAGL1 TJP1 TLN1 TMEM109 TMEM132B TMEM50B TMEM65 TNC TOP2B TPR TRAP1 TREX2 TUFM U2AF2 UGP2 UNC13A UQCRB UQCRC1 UQCRFS1 USP32 USP9X VAMP2 VIM VPS16 VPS26B VPS33A VPS35 XRCC6 ZNRD2 ZYX
Column: 44321_2026_488_MOESM3_ESM.xlsx-EV2-Differentially_expressed_proteins_in_fibrillar_plaques_compared_to_diffuse_plaques

Genes (438): ABAT ABHD17C ABRAXAS2 ACAT1 ACOT1 ACOT9 ACSL6 ACTA2 ACTN4 AFG3L2 AGO1 AGRN AGT AK3 ALDH4A1 ALYREF ANK2 ANKH ANLN ANXA1 ANXA3 AP2A1 AP2S1 APEX1 APLP2 APOE APP ARHGAP17 ARHGEF6 ARL8B ARMC8 ARPC3 ARR3 ARRB1 ASL ASRGL1 ATG9B ATP13A4 ATP1A2 ATP1B2 ATP2B1 ATP5F1A ATP5F1B ATP5MF ATP5PB ATP6AP1 ATP6V0A1 ATP6V0D1 ATP6V1A ATP8A1 ATP9A AUH B4GAT1 BCAM BPIFA1 C1QB C4B CACNA2D2 CAMK2B CAPN1 CAPN7 CARNS1 CAVIN1 CCK CDC42EP1 CDSN CEP128 CHCHD3 CHL1 CIRBP CKMT1A CLCN6 CLDN11 CLIC1 CLIC4 CLSTN1 CLTA CLU CMAS CNOT1 CNP COL18A1 COL1A1 COL4A2 COL6A1 COL6A2 COL6A3 CORO1A CORO1B COX4I1 COX5A COX7A2 CPNE6 CRK CRNN CRYAB CS CSK CST3 CTSZ CYB5R2 CYC1 CYP2R1 CYSRT1 DDX17 DDX5 DHX9 DIP2C DLD DLG4 DMXL2 DNAJA2 DNM1L DNPEP DPP6 DUSP14 EBP EFTUD2 EHD2 ELAVL4 EML2 ENDOD1 ENPP6 EPB41L1 EPDR1 ERMN ERO1A ETFB EXOSC2 EZR FARP1 FARSB FBL FERMT2 FLNA FLNB FLNC FTL GART GATM GDAP1L1 GFM1 GIGYF2 GLIPR2 GLS GLUD1 GNG3 GOT2 GPC1 GPD1 GPD2 GPM6A GPR37L1 GPX1 GRN GSN H1-0 H1-10 H1-2 H1-4 H4C1 HAPLN2 HAPLN4 HCN2 HEPACAM HK1 HLA-DRA HNRNPA2B1 HNRNPA3 HNRNPD HNRNPK HNRNPL HNRNPM HNRNPU HP1BP3 HPCAL1 HSDL2 HSPG2 HTRA1 IAH1 ICAM5 IL1RN ILF2 ITGA3 ITGB1 ITGB2 ITIH5 JAM3 KDELR1 KDSR KHSRP LACRT LAMA5 LAMB2 LAMC1 LAMTOR3 LGALS3 LGALS3BP LIMS1 LIPE LMNA LMNB1 LMNB2 LPAR1 LRP1 LY6D MAB21L4 MACROH2A1 MACROH2A2 MAG MAN2B1 MAP2 MAP6 MAPT MATR3 MBLAC2 MBP MCAM MFF MFGE8 MOG MROH1 MSN MT-CO2 MT-ND4 MT-ND5 MTCH1 MTCH2 MTCL3 MVP MYEF2 MYH11 MYL6B MYLK MYO1B MYO1C MYO1D MYO5A N4BP2L1 NAPG NDRG1 NDUFA13 NDUFA2 NDUFA5 NDUFA9 NDUFB4 NDUFB5 NDUFS1 NDUFS3 NDUFS8 NDUFV2 NECAP1 NEFH NEFL NEFM NID1 NID2 NIPSNAP1 NONO NPTN NRGN NRXN1 NRXN3 NTN1 NUCLEOLIN NUMA1 OGA OGDH OPA1 OXCT1 OXR1 PACSIN1 PALM PCSK1N PDCD6 PDHA1 PDHB PDIA6 PFKM PHB2 PHETA1 PHYHIP PI4K2A PI4KA PICK1 PIP4K2A PIR PLEKHB1 PLLP PLP1 PMP2 PMPCB PNP PPP3R1 PPP5C PRKCA PRNP PSAP PSMC4 PTGDS PTGR2 QDPR QKI RAB3D RALA RCC1 RDX RECQL RHOG RHOT1 RNASE1 RO60 RPL13A RPL17 RPL21 RPL22 RPL27 RPL27A RPL28 RPL30 RPL34 RPL35 RPL6 RPL7A RPL8 RPS10 RPS13 RPS14 RPS17 RPS18 RPS23 RPS5 RPS6 RPS8 RPS9 RPSA RRAGA RTRAF S100A6 S100B SAMHD1 SART3 SCAI SCN2A SEPTIN11 SEPTIN3 SEPTIN5 SERPINA3 SERPINE2 SF3B6 SFPQ SHISA4 SHMT2 SIRT2 SLC12A5 SLC17A7 SLC1A2 SLC1A3 SLC25A11 SLC25A12 SLC25A3 SLC25A4 SLC25A5 SLC2A1 SLC3A2 SLC44A1 SLC4A3 SLC9A6 SLURP1 SMOC1 SNAP25 SNAP91 SNRNP70 SOD2 SORBS1 SPINK5 SPOCK1 SPRING1 SRC SRSF1 SRSF3 SRSF6 SRSF7 SRSF9 STMN2 STOML2 STRAP STX12 STX1A STX1B STX7 STX8 STXBP5 SUCLA2 SUCLG1 SUCLG2 SV2A SV2B SYN1 SYN2 SYNGR1 SYNGR3 SYPL1 SYT1 TAGLN TAGLN2 TBC1D5 TFAM TINAGL1 TJP1 TLN1 TMEM109 TMEM132B TMEM50B TMEM65 TNC TOP2B TPR TRAP1 TREX2 TUFM U2AF2 UGP2 UNC13A UQCRB UQCRC1 UQCRFS1 USP32 USP9X VAMP2 VIM VPS16 VPS26B VPS33A VPS35 XRCC6 ZNRD2 ZYX
Column: 44321_2026_488_MOESM3_ESM.xlsx-EV2-Unnamed_1

Paper: PMC13562684
